Paper: PMC8416730
Source: Rummagene, which extracts columns of genes from supplementary tables. Genes are given as human symbols even where the study used another organism, and not in the table's order.

Column: ijbsv17p3538s2.xlsx-DEG-ID
Caption: Supplementary tables  Click here for additional data file
Genes (157): AURKB RETN NDC80 MMP9 CHI3L1 HOXD9 ASPM MELK PCLAF HOXD11 PTGER1 FCGBP IGF2BP2 LIF CCN4 STAC HOXC9 G0S2 IL17B C6orf141 CHRDL2 CDCA8 GAS2L3 BUB1 VEGFA KIF20A RRM2 SKA1 HS3ST3B1 UBE2C DLK1 PBK LTF PCDHGA11 TRPM8 CD163 CXCL8 SAA1 ASF1B BARX1 EEF1AKMT3 DKK1 STC1 PTTG1 HOXA9 MYBL2 KIF4A PLAT MEOX2 ADM ADAM12 TREM1 HOXD10 NUSAP1 CENPF SRPX2 SHOX2 HBG2 SLPI SERPINE1 SDC1 SACK1D HAND2 CTAG1A PTX3 CENPA NEK2 CHRNA1 HOXA5 EN1 S100A8 COL4A1 KIFC1 IGF2BP3 TOP2A PIMREG PI3 HJURP DMRTA2 GCGR HOXA7 KRT17 MSMP TNFRSF12A COL4A2 PCP2 CA9 PRAME COL6A2 PRRX2 CCNB1 HOXA3 COL6A3 MIA BIRC5 THBS1 ESM1 F13A1 CHRNA9 BUB1B LOX HOXB2 CCL20 IBSP ELANE GLI1 KISS1 CKAP2L TROAP HOXA4 TK1 CEP55 PITX1 SOCS3 CTHRC1 DLGAP5 TMT1B IL13RA2 TPX2 COL1A1 TNFAIP6 ESPL1 LUM MMP7 STEAP3 SEC61G COL2A1 COL3A1 CDK1 HOXA10 POSTN CA3 NNMT HP GTSE1 COL8A1 KIF23 KIF2C NUF2 TUBA1C PLA2G2A SAA2 FMOD TTK NCAPG MYBPH IQGAP3 CDC20 HSPA6 CTAG1B PDPN HOXB3 SPC24 CCNB2 CHI3L2 IGFBP2 IGFBP3
